Paper: PMC7728349
Gene lists read by software from the paper's tables and supplementary files (Rummagene). Names were converted to human gene symbols, whatever the organism studied; row order is not kept.

Column: ijms-21-08950.nxml--Benzonase
Caption: (see Methods), 14 members of the SWI/SNF remodeling complex were identified with high confidence (**Table 1**)  List of high-confidence members of the SWI/SNF remodeling complex identified by nano-LC-MS/MS. Mean number (#) of peptides and peptide-to-spectra matches (PSM) identified in replicate injections are reported. Alternative protein/gene names of identified subunits belonging to specific SWI/SNF complexes are reported in Figure 2. The asterisk (*) indicates a single peptide-based identification in both Benzonase-treated and untreated samplesNameBRG1BAF155BAF170BAF57BAF60ABAF47BAF250ABAF45DBAF250BBRD9BRD7ACTBBAF53ASS18
Genes (13): DPF2, SMARCC2, SS18, SMARCC1, BRD9, SMARCD1, SMARCB1, ARID1B, ACTB, BRD7, SMARCE1, SMARCA4, ACTL6A
